Gene lists read by software from the paper's tables and supplementary files (Rummagene). Names were converted to human gene symbols, whatever the organism studied; row order is not kept.

Genes (27): ATP7A, ATP7B, CDK5RAP1, CDKN2A, CISD1, DLAT, DLD, DNA2, ELP3, ETFDH, FDX1, GLRX5, GLS, HSPA1A, HSPA1B, ISCA2, LIAS, LIPT1, MTF1, NTHL1, PDHA1, PDHB, POLD1, POLE, PPAT, RTEL1, SLC31A1
Column: 12672_2025_2044_MOESM4_ESM.xlsx-Supplementary_Table1-Cuproptosis_genes; 12672_2025_2044_MOESM4_ESM.xlsx-Supplementary_Table3-Cuproptosis_genes

Genes (1715): A4GALT, AACS, AADAT, ABCA1, ABCA10, ABCA12, ABCA2, ABCA8, ABCB1, ABCB11, ABCB4, ABCB9, ABCC1, ABCC3, ABCD1, ABCG1, ABCG4, ABCG5, ABCG8, ABHD3, ABHD4, ABHD5, ABO, ACAA1, ACAA2, ACACA, ACACB, ACAD10, ACAD11, ACAD9, ACADL, ACADM, ACADS, ACADSB, ACADVL, ACAT1, ACAT2, ACBD3, ACBD4, ACBD5, ACBD6, ACBD7, ACE, ACER1, ACER2, ACER3, ACHE, ACLY, ACO2, ACOT1, ACOT11, ACOT12, ACOT13, ACOT2, ACOT4, ACOT6, ACOT7, ACOT8, ACOT9, ACOX1, ACOX2, ACOX3, ACOXL, ACP6, ACSBG1, ACSBG2, ACSF2, ACSF3, ACSL1, ACSL3, ACSL4, ACSL5, ACSL6, ACSM3, ACSM6, ACSS1, ACSS3, ADAM12, ADAM17, ADARB2, ADCY6, ADCY8, ADD2, ADH1A, ADH1B, ADH1C, ADH4, ADH5, ADH6, ADH7, ADIPOQ, ADIPOR1, ADIPOR2, ADORA2A, ADPRM, ADRA1A, ADRA2A, ADRB2, ADRB3, ADSL, AGAP2, AGER, AGK, AGMO, AGO2, AGPAT1, AGPAT2, AGPAT3, AGPAT4, AGPAT5, AGPS, AGRP, AGT, AGTR1, AHR, AHRR, AHSG, AKAP12, AKAP5, AKR1A1, AKR1B1, AKR1B10, AKR1B15, AKR1C1, AKR1C2, AKR1C3, AKR1C4, AKR1D1, AKT1, AKT2, AKT3, ALAD, ALAS1, ALB, ALDH1A1, ALDH1A3, ALDH1B1, ALDH2, ALDH3A1, ALDH3A2, ALDH3B1, ALDH3B2, ALDH7A1, ALDH9A1, ALDOA, ALOX12, ALOX12B, ALOX15, ALOX15B, ALOX5, ALOX5AP, ALOXE3, ALPI, AMACR, AMOT, ANGPTL3, ANGPTL4, ANGPTL6, ANKRD1, ANXA2, ANXA6, AOC3, AOX1, AP2A2, APEX1, APLN, APOA1, APOA2, APOA4, APOA5, APOB, APOBEC3G, APOC1, APOC2, APOC3, APOC4, APOD, APOE, APOF, APOH, APOL1, APOM, APOO, APP, AQP2, AQP5, AQP7, AR, ARF1, ARF3, ARF4, ARF5, ARHGAP35, ARID3A, ARL4C, ARNT, ARNT2, ARSA, ARSB, ARSD, ARSF, ARSG, ARSH, ARSI, ARSJ, ARSK, ARSL, ARV1, ASAH1, ASAH2, ASIC1, ATF6, ATG14, ATG2A, ATG2B, ATP2B1, ATP2B2, ATP2B4, ATP5F1B, ATP7B, AUH, AUP1, AWAT1, AWAT2, AZGP1, B2M, B3GALNT1, B3GALT1, B3GALT2, B3GALT4, B3GALT5, B3GNT2, B3GNT3, B3GNT4, B3GNT5, B4GALNT1, B4GALT1, B4GALT2, B4GALT3, B4GALT4, B4GALT6, B4GAT1, BAAT, BACE1, BAD, BAX, BCHE, BCKDHB, BCL2L1, BCO1, BDH1, BDH2, BDKRB1, BDKRB2, BDNF, BECN1, BHMT, BID, BLVRA, BMAL1, BMPR1B, BMPR2, BMX, BPHL, BPI, BSCL2, BST2, BUD13, C3, C5AR2, CA2, CA4, CA6, CACNA1C, CACNA1D, CAMK4, CAMKK1, CAMKK2, CAMP, CAPN1, CAPN10, CARD11, CARM1, CASP14, CASP2, CASP3, CASR, CAT, CAV1, CAV2, CAVIN1, CBL, CBR1, CBR3, CBR4, CCK, CCL2, CCNB1, CCNC, CCR5, CD14, CD19, CD1A, CD1B, CD1D, CD1E, CD2, CD24, CD244, CD247, CD28, CD36, CD38, CD3E, CD4, CD40, CD40LG, CD44, CD48, CD74, CD82, CD86, CDC42, CDH13, CDH2, CDIPT, CDK1, CDK19, CDK8, CDKN1A, CDS1, CDS2, CDT1, CEACAM1, CEACAM5, CEACAM8, CEBPA, CEL, CEPT1, CERK, CERS1, CERS2, CERS3, CERS4, CERS5, CERS6, CERT1, CETP, CFTR, CGA, CH25H, CHAT, CHD9, CHKA, CHKB, CHPT1, CHRNA4, CHRNA7, CHUK, CIDEA, CIDEB, CIDEC, CILP2, CLEC1B, CLEC2B, CLEC7A, CLIC1, CLIC2, CLN3, CLOCK, CLTC, CLU, CMA1, CNR1, CNR2, COG6, COL23A1, COMT, CP, CPM, CPNE1, CPNE3, CPNE6, CPNE7, CPOX, CPT1A, CPT1B, CPT1C, CPT2, CPTP, CR1, CRAT, CREBBP, CRISP2, CRISPLD2, CRLS1, CROT, CRP, CRTC2, CRYZ, CS, CSF3R, CSK, CSNK1G2, CSNK2A1, CSNK2A2, CSNK2B, CSTB, CTBP1, CTLA4, CTSA, CTSD, CUBN, CXCL1, CXCL12, CXCL16, CXCL8, CXCR4, CYB5R3, CYBA, CYBB, CYGB, CYP11A1, CYP11B1, CYP11B2, CYP17A1, CYP19A1, CYP1A1, CYP1A2, CYP1B1, CYP21A2, CYP24A1, CYP27A1, CYP27B1, CYP2A13, CYP2A7, CYP2B6, CYP2C18, CYP2C19, CYP2C8, CYP2C9, CYP2D6, CYP2E1, CYP2F1, CYP2J2, CYP2R1, CYP2U1, CYP39A1, CYP3A4, CYP3A43, CYP3A5, CYP3A7, CYP46A1, CYP4A11, CYP4A22, CYP4B1, CYP4F11, CYP4F12, CYP4F2, CYP4F22, CYP4F3, CYP4F8, CYP4V2, CYP51A1, CYP7A1, CYP7B1, CYP8B1, D2HGDH, DBI, DCC, DDHD1, DDHD2, DDT, DECR1, DECR2, DEFA1, DEFB103B, DEGS1, DEGS2, DGAT1, DGAT2, DGAT2L6, DGKA, DGKB, DGKD, DGKE, DGKG, DGKH, DGKI, DGKQ, DGKZ, DHCR24, DHCR7, DHRS3, DHRS7B, DKK1, DLD, DLST, DMD, DNM2, DPEP1, DPEP2, DPEP3, DPP4, DRD4, DUOX1, DYRK3, DYSF, EBP, ECH1, ECHS1, ECI1, ECI2, EDF1, EDN1, EEA1, EGF, EGFR, EHD1, EHHADH, ELOVL1, ELOVL2, ELOVL3, ELOVL4, ELOVL5, ELOVL6, ELOVL7, EMP2, ENO2, ENO3, ENPP1, ENPP6, ENPP7, EP300, EPAS1, EPB41, EPB41L2, EPB42, EPHA2, EPHX1, EPHX2, EPN1, ERBB2, ERFE, ERLIN2, ERP29, ESR1, ESR2, ESRRA, ESYT1, ESYT2, ESYT3, ETFDH, ETNK1, ETNK2, ETNPPL, EZH2, EZR, F10, F2R, F3, F5, F7, F8, FA2H, FAAH, FAAH2, FABP1, FABP12, FABP2, FABP3, FABP4, FABP5, FABP6, FABP7, FABP9, FADS1, FADS2, FAF2, FAM120B, FAM3A, FAM3B, FAR1, FAR2, FAS, FASLG, FASN, FAT1, FBP1, FBXW7, FCER1G, FCGR1A, FCGR2A, FCGR2B, FCGR3A, FDFT1, FDPS, FDX1, FDX2, FDXR, FETUB, FGF1, FGF2, FGF21, FGF23, FGFR3, FGFR4, FGL1, FH, FHL2, FIG4, FITM1, FITM2, FLG, FLNA, FLOT1, FLOT2, FMO1, FN1, FOXA1, FOXO1, FPR2, FTO, FURIN, FUT1, FUT2, FUT3, FUT4, FUT5, FUT6, FUT7, FUT9, FXYD2, FXYD3, FYB1, FYN, G0S2, G6PC1, G6PC2, GABARAPL1, GAD2, GAL3ST1, GALC, GALNT2, GAPDHS, GAS1, GBA1, GBA2, GBF1, GBGT1, GC, GCDH, GCK, GCKR, GCNT1, GCNT2, GDE1, GDPD1, GDPD3, GDPD5, GFPT1, GFRA4, GGPS1, GGT1, GGT5, GGT6, GGT7, GH1, GHRL, GHSR, GIP, GK, GK2, GK3, GLA, GLB1, GLB1L, GLCE, GLIPR1, GLIPR2, GLP1R, GLRA1, GLTP, GLUL, GLYCTK, GM2A, GMNN, GNA12, GNA13, GNAI2, GNAQ, GNAS, GNLY, GNPAT, GOT2, GP6, GPAA1, GPAM, GPAT2, GPAT3, GPAT4, GPCPD1, GPD1, GPD1L, GPD2, GPR119, GPS2, GPX1, GPX2, GPX3, GPX4, GPX5, GPX6, GPX7, GRB2, GRHL1, GRHPR, GRIN1, GRIN3A, GRM1, GRN, GSK3B, GSN, GSTM1, GSTM4, GSTP1, GSTZ1, GYPA, H2AZ1, HACD1, HACD2, HACD3, HACD4, HACL1, HADH, HADHA, HADHB, HAO2, HBA1, HBB, HCCS, HCRT, HDAC3, HELZ2, HEPACAM, HEXA, HEXB, HFE, HHAT, HIBCH, HIF1A, HILPDA, HK2, HLA-G, HMGCL, HMGCLL1, HMGCR, HMGCS1, HMGCS2, HMOX1, HNF4A, HNRNPD, HPGD, HPGDS, HRAS, HSD11B1, HSD11B2, HSD17B1, HSD17B10, HSD17B11, HSD17B12, HSD17B13, HSD17B14, HSD17B2, HSD17B3, HSD17B4, HSD17B6, HSD17B7, HSD17B8, HSD3B1, HSD3B2, HSD3B7, HSDL2, HSF1, HSP90AA1, HSPA1A, HSPA4, HSPH1, HTD2, HTR1A, HTR7, HTT, IAPP, ICAM1, IDH1, IDH3B, IDH3G, IDI1, IDI2, IFNA1, IFNG, IFNGR1, IFNL3, IGF1, IGF1R, IGFBP1, IGFBP3, IKBKB, IKBKG, IL10, IL13, IL15RA, IL17A, IL18, IL1B, IL1R1, IL2, IL27, IL2RA, IL4, IL4I1, IL4R, IL6, ILK, INMT, INPP4A, INPP4B, INPP5D, INPP5E, INPP5F, INPP5J, INPP5K, INPPL1, INS, INSIG1, INSIG2, IRF3, IRGM, IRS1, IRS2, IRS4, ITGA5, ITGA6, ITGAX, ITGB1, ITGB2, ITGB3, ITGB4, ITK, JAK2, JMJD7-PLA2G4B, KCND2, KCNE1, KCNH2, KCNJ12, KCNJ2, KCNJ3, KCNMA1, KCNN3, KCNQ1, KCNQ5, KDR, KDSR, KEAP1, KIF6, KL, KLF14, KLF15, KLF6, KLK1, KLRK1, KMT5A, KPNB1, LAPTM5, LAT, LBP, LBR, LCAT, LCK, LCLAT1, LCN1, LCN12, LCN15, LCN9, LCP1, LCP2, LDHA, LDLR, LEP, LEPR, LGALS1, LGALS4, LGALS9, LGMN, LHB, LHCGR, LILRA2, LILRB2, LINGO1, LIPA, LIPC, LIPE, LIPF, LIPG, LIPH, LIPI, LMLN, LMNA, LPA, LPAR1, LPAR2, LPAR3, LPAR5, LPCAT1, LPCAT2, LPCAT3, LPCAT4, LPGAT1, LPIN1, LPIN2, LPIN3, LPL, LRP1, LRP2, LRP5, LRP6, LSR, LSS, LTA4H, LTBR, LTC4S, LY96, LYN, LYPLA1, LYPLA2, MAGEE1, MAOA, MAPK1, MAPK10, MAPK14, MAPK3, MAPK8, MAPK9, MAPKAPK2, MAPT, MARCKS, MBL2, MBOAT1, MBOAT2, MBOAT7, MBP, MBTPS1, MBTPS2, MC2R, MCAT, MCEE, MCHR1, MCOLN1, MDGA1, MDH1, MDH2, ME1, MECR, MED1, MED10, MED11, MED12, MED13, MED13L, MED14, MED15, MED16, MED17, MED18, MED19, MED20, MED21, MED22, MED23, MED24, MED25, MED26, MED27, MED28, MED29, MED30, MED31, MED4, MED6, MED7, MED8, MED9, MEDAG, MET, METAP1, MFSD2A, MGLL, MICA, MID1IP1, MIF, MIGA1, MIGA2, MIX23, MLXIPL, MLYCD, MMAA, MME, MMP1, MMP14, MMP17, MMP3, MMP7, MMP9, MMUT, MOGAT1, MOGAT2, MOGAT3, MORC2, MPG, MPO, MS4A1, MSMO1, MSR1, MTF1, MTHFR, MTM1, MTMR1, MTMR10, MTMR12, MTMR14, MTMR2, MTMR3, MTMR4, MTMR6, MTMR7, MTMR8, MTMR9, MTOR, MTRR, MTTP, MVD, MVK, MVP, MYC, MYLIP, MYO1C, MYOF, NAGA, NAMPT, NBN, NCAM1, NCAN, NCAPH2, NCEH1, NCF1, NCOA1, NCOA2, NCOA3, NCOA6, NCOR1, NCOR2, NDRG1, NDUFAB1, NECTIN1, NEU1, NEU2, NEU3, NEU4, NF1, NFASC, NFE2L2, NFKB1, NFKBIA, NFKBIB, NFKBIE, NFYA, NFYB, NFYC, NHERF1, NIPAL4, NLRP3, NOS3, NOX1, NPAS2, NPC1, NPC1L1, NPFFR2, NPPA, NPPB, NPTX2, NPY, NR1D1, NR1H2, NR1H3, NR1H4, NR1I2, NR1I3, NR2C2, NR3C1, NR4A1, NR4A2, NR4A3, NR5A1, NRAS, NRF1, NRIP1, NSDHL, NTHL1, NTN1, NUAK2, NUCLEOLIN, NUDT19, OCRL, ODC1, OLAH, OLR1, OPA1, ORAI1, ORMDL1, ORMDL2, ORMDL3, OSBP, OSBP2, OSBPL10, OSBPL11, OSBPL1A, OSBPL2, OSBPL3, OSBPL5, OSBPL6, OSBPL8, OSBPL9, OSTC, OTOF, OXCT1, OXCT2, OXTR, P2RX1, P2RX2, P2RX3, P2RX4, P2RX7, P2RY1, P2RY12, PAFAH1B2, PAK2, PANK2, PARK7, PBX4, PCBD1, PCCA, PCCB, PCDH15, PCK1, PCK2, PCSK1, PCSK5, PCSK9, PCTP, PCYT1A, PCYT1B, PCYT2, PDE4A, PDE5A, PDGFRB, PDHA1, PDHB, PDK4, PDPK1, PDX1, PDYN, PECAM1, PECR, PEMT, PER2, PEX11A, PF4, PFKFB2, PGS1, PHB1, PHOSPHO1, PHYH, PI4K2A, PI4K2B, PI4KA, PI4KB, PIAS4, PICK1, PIK3C2A, PIK3C2B, PIK3C2G, PIK3C3, PIK3CA, PIK3CB, PIK3CD, PIK3CG, PIK3R1, PIK3R2, PIK3R3, PIK3R4, PIK3R5, PIK3R6, PIKFYVE, PINK1, PIP4K2A, PIP4K2B, PIP4K2C, PIP4P1, PIP5K1A, PIP5K1B, PIP5K1C, PISD, PITPNB, PITPNM1, PITPNM2, PITPNM3, PLA1A, PLA2G10, PLA2G12A, PLA2G12B, PLA2G15, PLA2G1B, PLA2G2A, PLA2G2C, PLA2G2D, PLA2G2E, PLA2G2F, PLA2G3, PLA2G4A, PLA2G4B, PLA2G4C, PLA2G4D, PLA2G4E, PLA2G4F, PLA2G5, PLA2G6, PLA2R1, PLAAT1, PLAAT2, PLAAT3, PLAAT4, PLAAT5, PLAU, PLAUR, PLB1, PLBD1, PLCG1, PLCG2, PLD1, PLD2, PLD3, PLD4, PLD6, PLEKHA1, PLEKHA2, PLEKHA3, PLEKHA4, PLEKHA5, PLEKHA6, PLEKHA8, PLIN1, PLIN2, PLIN3, PLIN4, PLIN5, PLN, PLPP1, PLPP2, PLPP3, PLPP6, PLPPR1, PLPPR2, PLPPR3, PLPPR4, PLPPR5, PLSCR1, PLTP, PML, PMVK, PNLIP, PNLIPRP1, PNLIPRP2, PNPLA2, PNPLA3, PNPLA4, PNPLA5, PNPLA6, PNPLA7, PNPLA8, POMC, PON1, PON2, PON3, POR, PPARA, PPARD, PPARG, PPARGC1A, PPARGC1B, PPM1L, PPP1CA, PPP1CB, PPP1CC, PPP2CA, PPT1, PPT2, PQBP1, PRDX6, PREX2, PRF1, PRKAA1, PRKAA2, PRKAB1, PRKAB2, PRKACA, PRKACB, PRKACG, PRKAG1, PRKAG2, PRKAG3, PRKCB, PRKCQ, PRKCZ, PRKD1, PRKD2, PRKD3, PRLR, PRNP, PROM1, PROM2, PRXL2B, PSAP, PSEN1, PSME1, PSPN, PTAFR, PTDSS1, PTDSS2, PTEN, PTGDR, PTGDR2, PTGDS, PTGES, PTGES2, PTGES3, PTGIR, PTGIS, PTGR1, PTGR2, PTGS1, PTGS2, PTH, PTK2, PTK2B, PTPMT1, PTPN1, PTPN11, PTPN13, PTPN6, PTPRC, PTPRG, PTPRZ1, PTS, PYY, RAB14, RAB18, RAB1A, RAB40C, RAB4A, RAB5A, RAB9A, RABAC1, RAC1, RAI1, RAN, RANBP9, RAP1A, RAP1B, RAP1GDS1, RAP2B, RARA, RASAL1, RBP4, RDH11, RDH12, RDH16, REEP6, RELA, RET, RETN, RETNLB, RETSAT, RFTN1, RGL1, RGN, RGR, RGS16, RGS4, RGS5, RHOA, RHOG, RICTOR, RNASE3, RND1, RND3, RNF139, RORA, RPS6KB1, RSAD2, RUFY1, RUNX2, RXRA, RXRB, RXRG, RYR2, S100A10, S1PR1, S1PR2, S1PR3, S1PR4, S1PR5, SAA1, SACM1L, SAMD8, SAR1B, SBF1, SBF2, SC5D, SCAF1, SCAP, SCARB1, SCD, SCD5, SCP2, SDC1, SDHA, SDHC, SDHD, SEC14L1, SEC22B, SEC23A, SEC24A, SEC24B, SEC24C, SEC24D, SELE, SELENOI, SELENOP, SELP, SELPLG, SEMA4D, SERINC1, SERPINA1, SESN3, SF1, SFTPA1, SFTPB, SFTPC, SFTPD, SGMS1, SGMS2, SGPL1, SGPP1, SGPP2, SH3GLB1, SHBG, SIGLEC1, SIGMAR1, SIN3A, SIN3B, SIRT1, SIRT3, SIRT6, SLC10A1, SLC10A2, SLC22A5, SLC25A1, SLC25A10, SLC25A14, SLC25A17, SLC25A20, SLC26A5, SLC27A1, SLC27A2, SLC27A3, SLC27A4, SLC27A5, SLC27A6, SLC2A1, SLC2A3, SLC2A4, SLC30A8, SLC33A1, SLC44A1, SLC44A2, SLC44A3, SLC44A4, SLC44A5, SLC4A1, SLC6A3, SLC6A4, SLC7A3, SLC7A5, SLC8A1, SLC9A1, SLCO1A2, SLCO1B1, SLCO1B3, SLU7, SMARCD3, SMPD1, SMPD2, SMPD3, SMPD4, SMS, SNAP25, SNCA, SNCB, SOAT1, SOAT2, SOCS3, SOCS7, SOD1, SOD2, SORBS1, SORT1, SP1, SPART, SPHK1, SPHK2, SPTA1, SPTLC1, SPTLC2, SPTLC3, SPTSSA, SPTSSB, SQLE, SRC, SRD5A1, SRD5A2, SRD5A3, SREBF1, SREBF2, ST3GAL1, ST3GAL2, ST3GAL3, ST3GAL4, ST3GAL5, ST3GAL6, ST6GAL1, ST6GALNAC3, ST6GALNAC4, ST6GALNAC5, ST6GALNAC6, ST8SIA1, ST8SIA5, STAR, STARD10, STARD3, STARD3NL, STARD4, STARD5, STARD6, STARD7, STAT1, STAT3, STIM1, STK11, STOM, STS, STX1A, SUCLA2, SUCLG1, SUCLG2, SUFU, SULT1E1, SULT2A1, SULT2B1, SUMF1, SUMF2, SUMO2, SYK, SYNJ1, SYNJ2, SYT1, TBK1, TBL1X, TBL1XR1, TBL2, TBXA2R, TBXAS1, TCF3, TCF7L2, TDO2, TECR, TECRL, TFR2, TGFB1, TGM1, TGM2, TGOLN2, TGS1, THBS1, THEM4, THEM5, THRA, THRAP3, THRB, THRSP, TIAM2, TIPE1, TIPE2, TIPE3, TKFC, TLR2, TLR4, TLR5, TLR6, TLR9, TM6SF2, TM7SF2, TMEM86B, TNF, TNFAIP8, TNFRSF10A, TNFRSF10B, TNFRSF14, TNFRSF1A, TNFRSF1B, TNFRSF21, TNFRSF4, TNFRSF8, TNFSF10, TNFSF11, TNFSF14, TNFSF4, TNK2, TP53, TP53INP2, TPTE, TPTE2, TRADD, TRAF2, TRIB1, TRIB3, TRIP11, TRPC1, TRPC3, TRPC5, TRPC6, TRPM8, TRPV1, TRPV5, TSPO, TSPOAP1, TXNIP, TXNRD1, UBC, UBE2I, UBE2L6, UBIAD1, UBXN2A, UCP1, UCP2, UCP3, UGCG, UGDH, UGT1A1, UGT1A10, UGT1A3, UGT1A4, UGT1A5, UGT1A6, UGT1A7, UGT1A8, UGT1A9, UGT2A1, UGT2A3, UGT2B10, UGT2B11, UGT2B15, UGT2B17, UGT2B28, UGT2B4, UGT2B7, UGT8, ULBP1, ULBP2, ULBP3, UROD, UROS, USF1, UTRN, VAC14, VAPA, VAPB, VCAM1, VCP, VDAC1, VDAC2, VDR, VEGFA, VEGFB, VIM, VLDLR, VNN1, WAS, WWC1, WWP1, XBP1, XRCC5, XRCC6, YWHAH, ZAP70, ZPR1
Column: 12672_2025_2044_MOESM4_ESM.xlsx-Supplementary_Table2-Lipid_metabolism_genes

Genes (676): ABCA1, ABCA10, ABCA12, ABCB9, ABCC1, ABHD3, ABHD5, ACAD11, ACADM, ACADS, ACADSB, ACADVL, ACAT1, ACAT2, ACBD3, ACBD4, ACBD5, ACBD6, ACBD7, ACER2, ACLY, ACOT1, ACOT13, ACOT2, ACOT4, ACOT7, ACOT8, ACOT9, ACOX1, ACOX2, ACSBG2, ACSL1, ACSL3, ACSL4, ACSM3, ADAM17, ADCY6, ADH5, ADH6, ADIPOR1, ADPRM, ADRB3, ADSL, AGK, AGPAT2, AGPAT3, AGPAT4, AGPS, AGRP, AKAP5, AKT1, AKT3, ALAD, ALDH1B1, ALDH3A2, ALDH9A1, ALOX12, AMACR, AMOT, ANGPTL3, APEX1, APOO, APP, AQP2, AR, ARF1, ARF3, ARF4, ARF5, ARID3A, ARL4C, ARNT, ARSB, ARSG, ARSH, ARSK, ARV1, ASAH1, ATF6, ATG14, ATG2B, ATP2B1, ATP2B4, ATP7B, AUH, AUP1, B3GALNT1, B3GALT2, B3GALT4, B3GNT4, B3GNT5, B4GALT2, B4GALT6, B4GAT1, BACE1, BAD, BAX, BCKDHB, BCL2L1, BDH2, BID, BLVRA, BMAL1, BMPR1B, BMPR2, BSCL2, BUD13, C5AR2, CACNA1C, CACNA1D, CAMKK2, CAPN10, CARM1, CASP2, CASP3, CAT, CAV2, CBL, CCNB1, CDC42, CDH13, CDIPT, CDK1, CDK8, CDS1, CDS2, CDT1, CEPT1, CERS2, CERS4, CERS5, CERS6, CHD9, COG6, CPNE3, CPNE7, CPT2, CPTP, CRAT, CRLS1, CRTC2, CS, CSK, CSNK1G2, CSNK2A1, CSNK2A2, CSNK2B, CSTB, CTBP1, CTSA, CUBN, CXCL16, CYBA, CYP11A1, CYP17A1, CYP2U1, CYP3A4, CYP3A5, CYP4V2, CYP51A1, CYP7B1, DDHD1, DECR2, DEGS2, DGKD, DGKG, DGKH, DGKQ, DGKZ, DHCR24, DLD, DLST, DNM2, DYRK3, EBP, ECH1, ECHS1, ECI1, ECI2, EDF1, EEA1, EHHADH, ELOVL1, ELOVL5, ELOVL6, EMP2, ENPP6, EP300, EPB41L2, EPHX2, EPN1, ERP29, ESR1, ESR2, ESRRA, ESYT1, ESYT2, ESYT3, ETFDH, ETNK1, EZH2, F2R, FAAH, FAAH2, FABP5, FAF2, FAM120B, FAM3A, FAS, FAT1, FBP1, FBXW7, FDFT1, FDPS, FDX1, FDXR, FH, FITM2, FLNA, FLOT1, FOXA1, FTO, FUT4, FXYD3, GALC, GALNT2, GBA1, GBF1, GCDH, GCNT2, GDE1, GFPT1, GGPS1, GK, GLB1, GLB1L, GLIPR1, GLIPR2, GLUL, GLYCTK, GNA13, GNAQ, GNPAT, GPAA1, GPCPD1, GPD1L, GPD2, GPS2, GPX4, GRHL1, GSK3B, GSTP1, GSTZ1, HACD1, HACD2, HACD3, HACD4, HACL1, HADH, HADHA, HADHB, HDAC3, HELZ2, HFE, HHAT, HIBCH, HMGCR, HMGCS1, HNRNPD, HRAS, HSD11B1, HSD17B10, HSD17B12, HSD17B4, HSD17B7, HSD3B1, HSD3B2, HSD3B7, HSDL2, HSF1, HSP90AA1, HSPA1A, HSPA4, HSPH1, IDH1, IDH3B, IDH3G, IDI1, IFNGR1, IKBKB, IKBKG, IL4, IL4I1, ILK, INPP5K, INPPL1, IRF3, IRS1, ITGB1, ITGB4, JAK2, JMJD7-PLA2G4B, KDR, KDSR, KEAP1, KMT5A, KPNB1, LAT, LBR, LCLAT1, LDHA, LDLR, LEPR, LHCGR, LMLN, LMNA, LPAR1, LPAR2, LPCAT2, LPGAT1, LPIN1, LPIN3, LRP6, LSR, LSS, LTA4H, LTBR, LTC4S, LYN, LYPLA1, LYPLA2, MAGEE1, MAPK1, MAPK14, MAPK8, MAPK9, MAPKAPK2, MAPT, MBOAT2, MBP, MBTPS1, MBTPS2, MCAT, MCEE, MDH1, MDH2, ME1, MECR, MED10, MED12, MED13L, MED14, MED16, MED17, MED18, MED22, MED25, MED26, MED27, MED28, MED29, MED31, MED7, MED8, MET, METAP1, MIGA1, MIX23, MLYCD, MMP17, MMP7, MMUT, MORC2, MPG, MSMO1, MTF1, MTM1, MTMR1, MTMR10, MTMR12, MTMR2, MTMR3, MTMR4, MTMR6, MTMR8, MTMR9, MTRR, MTTP, MVD, MVP, MYC, MYLIP, MYO1C, MYOF, NAGA, NAMPT, NBN, NCAPH2, NCEH1, NCOA1, NCOA3, NCOA6, NCOR1, NCOR2, NDRG1, NDUFAB1, NEU1, NF1, NFE2L2, NFKB1, NFKBIB, NFKBIE, NFYB, NPC1, NPTX2, NR1H2, NR1H4, NR1I2, NR1I3, NR2C2, NR3C1, NR4A3, NR5A1, NSDHL, NTHL1, NUCLEOLIN, NUDT19, OCRL, ODC1, ORAI1, ORMDL2, OSBPL11, OSBPL1A, OSBPL2, OSBPL8, OSBPL9, OSTC, OXCT1, P2RX4, P2RX7, PAK2, PARK7, PCCA, PCCB, PCSK5, PCYT1A, PDGFRB, PDHA1, PDHB, PDPK1, PECR, PEMT, PER2, PEX11A, PF4, PGS1, PI4K2B, PI4KA, PI4KB, PIK3C2A, PIK3C2B, PIK3C3, PIK3R1, PIK3R3, PIK3R4, PIKFYVE, PINK1, PIP4K2A, PIP4K2C, PIP4P1, PIP5K1A, PITPNB, PLA2G4B, PLA2G5, PLA2G6, PLA2R1, PLAAT1, PLAUR, PLCG2, PLEKHA1, PLEKHA5, PLEKHA8, PLIN2, PLPP6, PLPPR2, PML, PMVK, PNPLA2, PNPLA6, PNPLA7, PNPLA8, PON2, POR, PPARA, PPARD, PPARGC1B, PPM1L, PPP1CB, PPP2CA, PPT1, PPT2, PQBP1, PRDX6, PREX2, PRKAA1, PRKAB2, PRKAG1, PRKAG2, PRKD2, PRKD3, PRLR, PRNP, PROM1, PRXL2B, PSAP, PSEN1, PSME1, PTDSS1, PTDSS2, PTEN, PTGES2, PTGES3, PTGIS, PTGR1, PTGR2, PTK2, PTPN11, PTPN13, PTPRG, PTS, RAB18, RAB1A, RAB40C, RAB9A, RABAC1, RAC1, RAI1, RAN, RANBP9, RAP1A, RAP1B, RAP2B, RASAL1, RDH11, REEP6, RETSAT, RGL1, RGS4, RGS5, RHOG, RICTOR, RNF139, RORA, RUFY1, RXRA, S100A10, S1PR3, SACM1L, SAR1B, SBF1, SBF2, SC5D, SCAF1, SCARB1, SCD5, SCP2, SDHC, SDHD, SEC14L1, SEC23A, SEC24A, SEC24B, SEC24D, SELENOI, SERINC1, SF1, SGMS1, SGMS2, SGPL1, SGPP1, SH3GLB1, SIGMAR1, SIN3B, SIRT1, SIRT3, SIRT6, SLC10A1, SLC22A5, SLC25A10, SLC25A14, SLC25A17, SLC25A20, SLC27A3, SLC27A5, SLC2A1, SLC44A1, SLC44A4, SLC7A5, SLC8A1, SLC9A1, SLU7, SMPD4, SMS, SNCA, SOD2, SORT1, SP1, SPHK1, SPHK2, SPTA1, SPTLC2, SQLE, SRD5A1, SRD5A3, SREBF1, SREBF2, ST3GAL6, ST6GAL1, ST8SIA1, STAR, STARD3NL, STARD7, STK11, STOM, SUCLA2, SUCLG1, SUCLG2, SUMF1, SUMO2, SYNJ1, TBK1, TBL1XR1, TBL2, TCF3, TCF7L2, TGOLN2, TGS1, THBS1, THEM4, THRB, TIAM2, TKFC, TLR4, TMEM86B, TNFRSF10B, TNFRSF21, TNFRSF4, TNK2, TP53INP2, TRADD, TRAF2, TRPC1, TSPO, TSPOAP1, TXNRD1, UBE2I, UBXN2A, UGCG, UGDH, UGT8, ULBP1, ULBP3, UROD, UTRN, VCP, VDAC1, VDR, VEGFA, VEGFB, VLDLR, WWP1, XBP1, XRCC5, XRCC6, YWHAH, ZPR1
Column: 12672_2025_2044_MOESM4_ESM.xlsx-Supplementary_Table3-Lipid_metabolism_genes

Genes (12): ACSL1, ADPRM, ATP2B4, ATP7B, ENPP6, HSPH1, OSBPL1A, PIP4K2C, SNCA, SRD5A3, ULBP1, VDAC1
Column: 12672_2025_2044_MOESM4_ESM.xlsx-Supplementary_Table4-id

Genes (1169): A2ML1, AADAT, AASS, ABAT, ABCA6, ABCA8, ABCA9, ABCB1, ABCG2, ABI3BP, ABO, ACACB, ACAP1, ACKR1, ACSM5, ACTL8, ACY3, ADAM12, ADAM23, ADAM28, ADAM33, ADAMTS1, ADAMTS16, ADAMTS18, ADAMTS5, ADAMTS6, ADAMTS8, ADAMTSL4, ADCY4, ADCYAP1R1, ADGRA2, ADGRG6, ADH1B, ADHFE1, ADIPOQ, ADM5, ADRA2A, ADRB1, ADRB2, AK5, AKAP12, AKNA, AKR1B10, AKT3, ALDH1A1, ALDH1A2, ALOX15, ALOX5, ALX4, AMTN, ANGPTL1, ANK2, ANKK1, ANKRD30A, ANKRD33B, ANKRD53, ANKRD65, ANLN, ANXA8, ANXA8L1, AOC3, APELA, APLP1, APOLD1, AQP1, AQP7, AQP9, AREG, ARHGAP20, ARHGAP40, ARHGAP6, ARHGEF15, ARHGEF38, ARID5A, ARMC3, ARMCX4, ASB2, ASCL1, ASPN, ASPRV1, ATF3, ATOH8, ATP1A4, ATP6V0A4, ATP6V1C2, ATP7B, AUNIP, AURKA, AVPR2, AZIN2, BACH2, BANK1, BEND5, BHLHE22, BHLHE41, BHMT2, BICC1, BIRC3, BIRC5, BLK, BMX, BNC2, BNIPL, BPIFB1, BPIFB2, BTG2, BTLA, BTNL9, C11orf21, C11orf86, C11orf96, C16orf54, C1QTNF3, C1QTNF7, C1S, C3, C4A, C4B, C4BPA, C6, C7, C8orf88, CA9, CABCOCO1, CACHD1, CACNA1D, CACNA1F, CACNA2D3, CADM3, CAMK2N2, CAMK4, CAMP, CAPN8, CARD11, CASD1, CASP14, CASQ2, CAV1, CAVIN2, CBLN2, CBLN4, CBX2, CBX7, CCDC200, CCDC69, CCDC74A, CCDC74B, CCDC8, CCDC80, CCL17, CCL19, CCL21, CCL23, CCL7, CCN1, CCN2, CCN3, CCN4, CCNA2, CCNB1, CCNB2, CCNE1, CCNE2, CCR4, CD19, CD1A, CD1B, CD1C, CD1E, CD207, CD22, CD300LG, CD37, CD40LG, CD5, CD52, CD69, CD79A, CD79B, CDC20, CDC20B, CDC25A, CDC45, CDC6, CDCA3, CDCA5, CDCA8, CDH1, CDK12, CDK5R2, CDKN3, CDO1, CDT1, CECR2, CELF2, CENPA, CENPE, CENPN, CENPW, CEP55, CFAP141, CFAP276, CFAP43, CFAP57, CFAP69, CFB, CFI, CGA, CGNL1, CH25H, CHAC1, CHEK1, CHL1, CHRDL1, CHRDL2, CHRNA5, CHRNA6, CIDEA, CIDEC, CIITA, CILP, CILP2, CIMIP1, CKMT1A, CKMT1B, CLDN11, CLDN5, CLEC10A, CLEC11A, CLEC14A, CLEC1A, CLEC3B, CLIC6, CLSPN, CMA1, CMKLR2, CNMD, CNN1, CNRIP1, COL11A2, COL14A1, COL16A1, COL17A1, COL1A1, COL1A2, COL23A1, COL28A1, COL3A1, COL4A5, COL4A6, COL6A1, COL6A2, COL6A6, COL8A2, CORO2B, CORO6, COX6C, CPA3, CPED1, CPLX2, CPXM1, CPXM2, CR2, CRISP3, CRISPLD2, CRTAC1, CSAG1, CSDC2, CSF2RB, CSPG5, CSRNP1, CST2, CST4, CST7, CTSG, CX3CR1, CXCL12, CXCL14, CXCL2, CXCL8, CYBRD1, CYGB, CYP11A1, CYP21A2, CYP4F12, CYP4F22, CYP4F8, CYP4X1, CYP4Z1, CYSLTR2, CYTL1, DACT3, DBNDD1, DCAF13, DCDC1, DCDC2, DCN, DDC, DEPDC1, DEPDC1B, DEPP1, DES, DHCR7, DIPK2B, DIRAS3, DKK3, DLC1, DLGAP5, DLL1, DLX2, DLX4, DNAH1, DNAI7, DNASE1L3, DNMT3B, DOC2B, DOCK3, DOK6, DPEP1, DPT, DPYSL5, DRC11, DRC3, DRD4, DSCC1, DST, DUSP1, DUSP9, E2F1, E2F8, EBF1, EBF2, EBF3, ECM2, ECRG4, ECSCR, EDN3, EDNRB, EEF1A2, EEF1AKMT4, EFCAB12, EGR1, EGR2, EGR3, EIF4EBP1, ELN, EMCN, EME1, ENHO, ENPP2, ENTREP1, ENTREP2, EOMES, EPN3, EPO, EPOP, ERBB4, ERCC6L, ERG, EVC, EVC2, EVL, EXO1, F10, F13A1, F2RL2, F3, F7, FA2H, FABP4, FABP6, FADS1, FADS2, FAM110D, FAM111B, FAM124B, FAM13C, FAM161B, FAM162B, FAM178B, FAM184B, FAM43B, FAM81B, FANCA, FAT2, FAT4, FBLN1, FCER1A, FCER2, FCN1, FCRL1, FCRL3, FCRL6, FCRLA, FGD3, FGF1, FGF12, FGF18, FGF2, FGF7, FGG, FHL1, FHL5, FIBCD1, FIBIN, FLNC, FLRT2, FLT3, FMO2, FMOD, FOS, FOSB, FOXA3, FOXM1, FOXO1, FREM1, FST, FUT3, FYB2, G0S2, G6PD, GADD45G, GAL, GALNT15, GALNT16, GALNT5, GAPT, GAS1, GAS6, GAS7, GATA4, GDF15, GDF9, GDPD2, GEM, GGTA1, GHRH, GIMAP1, GIMAP6, GIMAP7, GIMAP8, GINS1, GINS2, GIPC2, GJC2, GLA, GLDC, GLI1, GLI2, GLIS1, GLIS3, GLRA3, GLT8D2, GNAL, GNG11, GNG13, GNG2, GP1BA, GPD1, GPIHBP1, GPM6A, GPR132, GPR15, GPR158, GPR162, GPR171, GPR174, GPR18, GPRASP1, GPT2, GRAP2, GRB7, GREB1L, GREM2, GRID1, GRIK4, GRP, GSDMC, GSTA2, GSTA3, GSTM2, GXYLT2, GZMK, GZMM, H1-2, H2AC11, H2AC18, H2AJ, H2BC11, H3C8, H4C14, H4C8, HAND2, HAS1, HAS2, HCN2, HGF, HHIPL2, HIC1, HLA-DOA, HLA-DQB2, HLF, HMCN1, HMGB3, HMMR, HOXA5, HOXA7, HOXB13, HOXD3, HOXD4, HPDL, HPGDS, HSD11B1, HSD3B2, HSP90AA1, HSPA12B, HSPB6, HSPG2, HTR2B, HTRA1, IBSP, IFFO1, IFI27, IFITM10, IGDCC4, IGF1, IGFALS, IGFBP6, IGFBPL1, IGL, IGSF10, IL13RA2, IL16, IL17D, IL17RD, IL18R1, IL33, IL6, IL7R, INA, INAVA, INMT, INPP5D, INSYN2B, IRAG2, ISG15, ISLR2, ISM1, ITGA7, ITGA8, ITGAM, ITGBL1, ITIH2, ITIH5, ITK, ITM2A, ITPRIPL1, IVL, IYD, JAM2, JAM3, JAML, JCHAIN, JMJD7-PLA2G4B, JPH1, JPT1, JUN, JUNB, KANK3, KCNIP2, KCNMB1, KCTD12, KERA, KIF13B, KIF18A, KIF20A, KIF2C, KIF4A, KIF5C, KIRREL1, KIT, KL, KLF15, KLF2, KLF4, KLHDC7A, KLHL13, KLHL29, KLK3, KLK4, KLRB1, KLRG1, KLRG2, KMO, KPNA2, KPNA7, KRT1, KRT15, KRT17, KRTDAP, KSR1, KYNU, LAMA2, LAMB3, LAMC3, LAMP5, LAPTM4B, LDB2, LEF1, LEP, LEPR, LGALS7B, LGI4, LHFPL6, LHX2, LIFR, LIMS2, LIN28A, LIPE, LMOD1, LORICRIN, LOXL1, LRCH2, LRFN2, LRGUK, LRP1, LRP1B, LRP8, LRRC17, LRRC32, LRRC4C, LRRC59, LRRN1, LRRN3, LRRN4CL, LRTM2, LSAMP, LTB, LTBP2, LTBP4, LTC4S, LTF, LY9, LYL1, LYPD6, LYVE1, MAB21L1, MAD2L1, MAGEA1, MAGEB17, MAGEL2, MAK, MAMDC2, MAOB, MAP1LC3C, MAP3K1, MAP7D2, MATN3, MCM10, MCM4, MCTP1, ME1, MED1, MEDAG, MEGF6, MELK, MEOX1, MEOX2, MFAP4, MFNG, MGAM, MICU3, MIEN1, MKX, MMP1, MMP12, MMP2, MMP28, MMRN1, MMRN2, MN1, MNMIP1, MNX1, MOB3B, MPZ, MRC1, MRGPRF, MROH6, MRPL13, MS4A1, MS4A2, MSI1, MSRB3, MT1H, MTFR1, MTFR2, MUC1, MUC7, MYBL2, MYBPC1, MYCT1, MYH11, MYL7, MYLK, MYO15B, MYO3B, MYRFL, N4BP2L1, NAALADL1, NALF2, NANOS1, NAP1L3, NAT1, NAV3, NCAM1, NCAM2, NCAPG, NCAPH, NDC80, NDN, NDRG1, NDUFV2, NEDD9, NEIL3, NEK10, NEK5, NGFR, NHERF1, NIPAL1, NIPSNAP3B, NKD2, NLRP1, NLRP3, NME1, NNAT, NOP53, NOS1AP, NOSTRIN, NOTCH3, NOTCH4, NPC1L1, NPFFR2, NPR1, NQO1, NR4A1, NR4A3, NRIP2, NRXN2, NSG1, NTN4, NTS, NUDT8, NUGGC, NXNL2, NXPH4, OBP2A, OBP2B, OGN, OLFM4, OLFML1, OMD, OR2W3, ORC6, ORMDL3, OSGIN1, OSR1, OXTR, P2RX1, P2RY12, P2RY13, PADI3, PAK3, PALD1, PAMR1, PAPLN, PAPPA, PARP15, PAX5, PAX7, PCDH18, PCDHB12, PCDHB7, PCDHGB7, PCSK5, PDE1A, PDE1C, PDE2A, PDE7B, PDGFD, PDGFRL, PDK4, PDLIM4, PDZK1, PEAR1, PENK, PER1, PGAP4, PGM5, PGR, PHGDH, PHLDA2, PHYHD1, PHYHIP, PI16, PIR, PLA2G2A, PLA2R1, PLAAT1, PLAAT2, PLAC9, PLB1, PLCH1, PLCH2, PLCL1, PLD4, PLEKHA4, PLEKHH2, PLIN1, PLIN4, PLK1, PLN, PLPP7, PLSCR4, PLXDC2, PNMA2, PODN, PODNL1, POU3F1, PPM1E, PPP1R12B, PPP1R14A, PPP1R16B, PPP1R3C, PPP2R2C, PRAG1, PRAME, PRDM5, PRDM6, PRDM8, PRELP, PREX2, PRICKLE2, PRKCB, PRND, PROK1, PROS1, PRR11, PRR16, PRR33, PRSS12, PSAT1, PSCA, PSD3, PSMD3, PTCH2, PTGDR, PTGER3, PTGIS, PTH1R, PTHLH, PTPRB, PTPRT, PTTG1, PXDNL, PYDC1, RAB6C, RAD51, RAD54B, RAI2, RAPGEF3, RAPGEF4, RASAL3, RASGRF2, RASGRP2, RASGRP4, RASL11A, RASL12, RASSF6, RASSF9, RBM20, RBMS3, RDH10, RECK, RELN, RERGL, RGS1, RHOJ, RIMKLA, RIMS2, RIPOR2, RLN2, RMND1, RNF183, ROBO3, ROPN1L, RPL3L, RRAD, RRM2, RTBDN, RTL5, RTN1, RUMY1, RUMY2, RUMY4, RUNX1, RUNX1T1, S100A8, S100A9, S100P, S1PR1, S1PR4, SACK1A, SACK1D, SAMD5, SAPCD2, SCARA5, SCARF2, SCD, SCGB2A1, SCN4B, SCN7A, SCNN1B, SEC14L2, SEC31B, SELE, SELP, SEMA3D, SEMA3G, SEMA5A, SEPTIN3, SERPINA3, SETBP1, SFRP2, SFRP4, SGCD, SGO1, SHCBP1, SHE, SHISA2, SHISA3, SHISAL2A, SHROOM1, SHROOM4, SIGLEC15, SIGLEC6, SIX2, SKA1, SKA3, SLC14A1, SLC15A1, SLC16A11, SLC16A4, SLC19A3, SLC1A1, SLC22A3, SLC24A2, SLC27A6, SLC28A3, SLC40A1, SLC4A4, SLC51B, SLC6A11, SLC6A17, SLC6A4, SLC7A10, SLC7A11, SLC7A5, SLC8A2, SLC9A2, SLCO4A1, SLIT2, SLIT3, SLURP1, SMC1B, SMIM10L2A, SMYD1, SNCAIP, SNORC, SOCS2, SOCS3, SORBS1, SORCS1, SORCS2, SOWAHA, SOX11, SOX17, SOX7, SPAG5, SPARC, SPARCL1, SPATA6L, SPDYC, SPEF1, SPIB, SPN, SPNS3, SPON1, SPRR1A, SPRR3, SPRY1, SPRY2, SPTBN2, SQLE, SRD5A3, SRPX, SSC5D, SSPN, ST6GAL2, ST8SIA6, STAP1, STAR, STARD3, STARD8, STARD9, STEAP2, STX1B, SUSD3, SVEP1, SYN2, SYNDIG1, SYNE3, SYNPO, SYT8, SYT9, TAC1, TACR1, TAL1, TAMALIN, TBC1D10C, TBX10, TBX18, TCEAL5, TCEAL7, TCF4, TCL1A, TCN1, TDO2, TDRD10, TEK, TEKT2, TENM2, TESPA1, TEX52, TFAP2B, TGFB1I1, TGFB2, TGFB3, TGFBR2, THBD, THBS4, THSD1, THSD7A, THSD7B, TICRR, TIE1, TINCR, TK1, TLCD1, TLL1, TLR10, TM7SF2, TMC3, TMC5, TMC8, TMEM119, TMEM130, TMEM132C, TMEM156, TMEM178A, TMEM204, TMEM255A, TMEM26, TMEM273, TMEM47, TMEM59L, TMEM88, TMEM91, TMPRSS3, TMSB15A, TNFRSF11B, TNFRSF13C, TNFRSF25, TNMD, TNN, TNS1, TNS2, TNXB, TOP2A, TP63, TPD52, TPRG1, TPSAB1, TPSB2, TPSD1, TPX2, TRABD2B, TRARG1, TRAT1, TRIM17, TRIM36, TRIM72, TRIP13, TRMT9B, TROAP, TRPC6, TSHZ2, TSKU, TSPAN11, TSPAN32, TSPAN7, TTC23L, TTC28, TTK, TUBA3D, TUBA3E, TUBB4A, TVP23C, TWIST2, TXNIP, TYRP1, UBAP1L, UBASH3A, UBE2C, UBE2S, UBE2T, UBXN10, ULBP1, ULBP2, ULBP3, UPK2, USHBP1, VAMP1, VEGFD, VENTX, VGF, VILL, VIPR2, VIT, VMO1, VPREB3, VSIG10L, VSIG2, VSTM4, VTCN1, VWA2, VWF, WDR38, WDR86, WNT5A, WTIP, XCR1, XPNPEP2, ZAP70, ZBTB16, ZBTB18, ZCCHC24, ZEB1, ZFHX4, ZFP36, ZFP36L2, ZFPM2, ZNF366, ZNF385B, ZNF423, ZNF469, ZNF540, ZNF608, ZNF695, ZNF843
Column: 12672_2025_2044_MOESM4_ESM.xlsx-Supplementary_Table5-gene

Paper: PMC11909392
